Paper: PMC8683526
Source: Rummagene, which extracts columns of genes from supplementary tables. Genes are given as human symbols even where the study used another organism, and not in the table's order.

Column: CAM4-10-9115.nxml--Gene
Caption: = 54 (54/77, 70% for identifying key genes) and a testing set (n = **2**)  The best gene set and coefficient related to prognosisARAFHDGFINHBELRSAM1NR1D2NR3C1PLXNA1PMLSP1TANK
Genes (10): PLXNA1, ARAF, LRSAM1, INHBE, HDGF, NR3C1, NR1D2, TANK, PML, SP1

Column: CAM4-10-9115-s001.xls-ImmuneGeneList-Symbol
Caption: data. 7 We downloaded a list of 2,498 immune‐related genes from ImmPort database (Table **S1**)  Supplementary Material  Click here for additional data file
Genes (1361): RELB, TUBB3, DCD, CLDN4, GPHB5, IL13RA1, PNOC, NRG2, CCR8, CCL11, KLRD1, LCN9, FGF11, ACKR1, MCHR2, HTR3B, ACVR2B, NMBR, CMTM7, ELAVL1, INHBB, CTF1, HLA-C, PIK3CA, TMSB4X, NOD1, HAMP, S100A13, LMBR1, TAFA5, PSMB8, SHC3, LCN1, LOC102724971, CHUK, CCRL2, PMCH, CRHR1, ULBP3, DUOX2, GHRL, NOX1, PTK2, IGF2R, PSMC6, NCR2, DEFB118, MC2R, S100A9, LAT, CCL5, FCN2, NTF3, S100A12, APOH, PLCG1, IFNL2, CHGB, FGF17, CTLA4, NR2C2, KDR, ROBO3, EDN3, TYROBP, VEGFD, HLA-DMB, AQP9, IL33R, TLR7, GH2, CLCF1, PPBP, AZGP1, NR0B1, CRABP2, CX3CL1, NCR1, BPI, KIR2DS1, PDIA3, ACVR1C, BECN1, PSMC4, LACRT, AMHR2, THBS1, SEMA3D, R3HDML, CCL27, LCP2, LPA, PLSCR1, KIR3DL1, NOS1, AREG, IL2RG, CCR6, IFIH1, SORT1, PTX3, KIR2DS4, RNASE2, THPO, IGL, PLCG2, PSME2, IL25, PPP3CC, CELA1, IL18R1, CORT, PAK3, PSPN, DEFB112, STING1, DEFB105A, PRLHR, IRF7, GDF11, GRP, SRC, MC4R, NENF, NFAT5, LIF, SDC2, NR1I3, RAF1, IL34, HLA-DQA2, EED, KCNH2, VIPR2, MAP2K2, HMOX1, CCL2, SPP1, NOS2, HLA-DRB5, BRAF, MMP9, GNRH2, ADM, AMH, RELA, PDGFB, IL1R2, MR1, LTBP4, KIR2DL3, ALB, CSRP1, PLXNC1, CST4, TNFSF14, TINAGL1, ECD, PAK5, XCL2, ACTA1, TCHHL1, GPI, FGF19, S100A11, GH1, MAP3K14, CYLD, SOD1, CD48, RABEP1, IFNA8, IL26, ANGPT1, RASGRP3, XCL1, CD19, NR2F2, CCL22, IL3, CCK, TMSB10, UNC93B1, JUN, CXCL6, ICAM1, BPIFA2, CDNF, HNF4A, TMSB4Y, AGER, IFNG, LRSAM1, HSPA1L, STC2, MC1R, CSPG5, SP1, BPIFB3, FPR2, DEFB114, NEDD4, ACTG1, FGF18, TCF7L2, IGK, IL19, IFNE, ESRRB, IL1B, FCGR2B, OGN, UCN, LMBR1L, LTF, ESM1, LBP, PTGER1, SEMA4D, PTGER3, LCNL1, PLXNA3, CDK4, CGB1, UCN2, FGF23, SEMA3G, MAPK1, INPP5D, ADRM1, ILK, HGF, LTB, IL11RA, PROCR, PLXNB2, NTF4, HLA-G, BMPR1B, FGA, MX1, HSPA5, TK2, CSF1, HTN3, GUCA2A, IFNA4, CCL1, BMP6, CTSG, CXCR2, ORM1, PLA2G2A, ADA2, SPAG11B, THRB, TNFSF4, NR1D1, IL17RB, MYDGF, CNTF, GRAP2, DEFB126, DEFB107A, PIK3R5, S100A7, ADIPOR2, SFTPA2, CYSLTR1, NODAL, IL15RA, UBR1, PPP3CA, IKBKB, NFKBIE, SKIC2, NR2E1, IFNW1, IFNA7, NDP, SH2D1A, GMFB, NFYA, RORA, SEMA4C, SLIT2, CD1B, HLA-DRA, AVPR1A, RFX5, NR5A2, BPIFB6, IRF3, CD1E, JUND, RARB, NFKBIA, JAK1, FCGR3A, EGFR, PF4V1, CCL23, CMTM2, PAK6, SFTPD, NFATC3, GALR3, IL12B, IL13, ANGPTL4, INHA, SPINK5, CCL3, FGF13, PLTP, CRH, BMP7, SEMA5A, IL5RA, GHRHR, IGH, RXRB, HJV, TYMP, EPPIN, FGF4, INSR, IL23A, CSF2, IFNAR2, PSMC2, NFYC, TRPC4AP, LTBP3, HTR3D, PTGDR, DEFB131A, FGFRL1, MIA, PSMD1, FLT3LG, CBL, MBL2, OSMR, CRIPTO, MAPK14, CALCR, CER1, AEN, ADIPOR1, CCL13, CCL15, BPIFA3, SEMA4F, PIK3CB, IL23R, TYK2, IFNA1, ECPAS, IFNLR1, IL27RA, RBP4, TRHR, TXLNA, FGF22, NR1D2, INS-IGF2, TNC, CSF2RA, LOC105379528, S100A6, CIITA, VEGFB, IL1A, SSTR1, IL16, THRA, IFI30, CCL20, PGF, PGLYRP2, TAP1, CD79B, LTBR, TNFRSF19, KITLG, TAP2, PIK3CD, KL, MAP3K8, DCK, DES, NR1H3, LEPR, TNFRSF11A, SEMA4G, SLURP1, FGF21, PRKCG, MICB, S100A14, NFKBIB, NR4A2, VEGFC, NGF, SH2D1B, GRK2, HSPA2, IREB2, NR3C1, GRB2, MSR1, PTGDR2, KLRC4, DEFA5, TLR2, IAPP, ELANE, NMB, CCN2, CCL21, PMP2, DEFB104A, RSAD2, BTC, NFKBIZ, DEFB121, IFNB1, FCGR3B, HLA-DRB1, CXCL12, CRP, ARTN, PSMD5, IL17A, TLR1, TEC, GAL, NR1I2, GHRH, LGMN, FGF14, UCN3, CAMP, NFATC1, NOX5, BTK, ACO1, S100A2, BPIFB4, DEFB115, TAFA1, IFNL3, RETNLB, SFTPA1, CCL3L3, NPR1, RXFP1, CTSS, DMBT1, CRIPTO3, TGFBR1, PYY, CD79A, DEFB108B, ARAF, CCL28, IL12RB1, AMELX, BPIFB1, PRLH, ANOS1, IL9, DEFA6, SEMA3B, FABP3, NLRX1, CTSL, NRG1, BMP8A, CCL25, LILRB3, PAK4, SH3BP2, KIR2DL2, FABP6, TMPRSS6, PPARD, NUDT6, PLXND1, IL2, CCL8, ARRB1, LTBP2, PTN, KRAS, IL6ST, CRLF2, SEMA6C, CSF3R, CMTM1, OGFR, S1PR2, CD81, IL1RN, RBP2, FYN, ACVR2A, MUC4, GIP, CD40LG, DEFA4, C3AR1, CREB1, LRP1, GNAI1, TNFRSF11B, GFAP, IFNA17, RXRG, SERPINA3, KLRC3, PDGFC, IGF1, INSL6, SCT, LGR4, CRLF1, ANGPTL3, HDAC1, IL5, GHSR, PLAU, LCN10, GDF10, CSF2RB, BMP2, OXT, CD28, TMSB15A, IFNA5, FABP4, FABP5, PGLYRP1, OPRK1, SDC4, NR0B2, EREG, AIMP1, BID, RLN3, DEFB130A, MTNR1A, S100Z, NDRG1, MDK, HLA-A, BACH2, RBP7, PRKCQ, HRG, COLEC10, FIGNL2, BPIFA1, TNFRSF10B, PAK2, IL17D, CSH2, FABP12, SLC11A1, FSHR, IL20, GDF2, RORB, FCER1G, CSK, TKFC, AVP, ANGPTL1, RHOA, IL7, CGB7, IFNA10, TNFRSF1A, LCN12, RABEP2, RFXANK, PPP4C, GPHA2, S100A16, ANGPTL5, PTPN6, DEFB125, TXK, NCR3, LGR5, TNFRSF10C, CD22, PCSK2, SEMA3E, REG1A, LIFR, KLKB1, AP3B1, MMP12, LEAP2, PSMD3, TNFSF12, TNFRSF6B, CXCL10, SERPIND1, HTR3A, GRN, CCL24, CXCR3, CD209, CMTM4, GLP1R, PIK3R3, CKLF, DEFB127, SYK, EDN2, NR6A1, PCSK1, CETP, PTK2B, CALR, LEFTY2, PDGFRB, TFRC, CCL26, BMP5, LGR6, S100A1, NPFF, NRP1, FLT4, PI3, DEFB136, ZC3HAV1, CCL7, IL1RAP, PENK, NR2F6, CXCL5, FCGRT, OSM, PSMC1, CD4, DEFB110, CMTM6, IFNL1, NR2C1, PSMC5, MALT1, GALP, MARCO, JAG2, SLPI, IL36R, IL32, PSMD2, CCL18, MIF, PLXNB3, DEFB134, ULBP2, PPARA, KIR2DL1, VAV2, TLR4, HLA-DQB1, PSME3, IL17RE, AGRP, DEFB103A, GDF3, MSTN, PRF1, PRDX2, HSP90AB1, DEFB4B, TRH, NR1H4, S100A3, NR5A1, TNFSF8, S100A5, HLA-DOA, TNFRSF25, ESR1, SOS1, CD40, IFNA21, TNFRSF21, UTS2, SHC4, VDR, ARG2, CTSE, BST2, MAPK3, OPRL1, GDNF, RBP5, WFIKKN1, INS, BCL10, CBLB, C5AR2, DEFB1, PIK3CG, KIR3DL2, PSMD7, FGF7, DHX58, PRDX1, GSK3B, RXRA, IL2RA, IL24, HTR1A, CXCL16, TOR2A, LTB4R, HCK, MAVS, TIE1, EPOR, CDC42, LTB4R2, RNASE7, GDF6, CASP3, NFKB1, SSTR5, SEMA6A, OSTN, SEMA5B, IL7R, FURIN, OPRM1, IL18, APLN, C3, DUOX1, CR2, HDGFL3, NTS, JAK2, TNFSF10, GPR32, OBP2B, REG3G, INSL5, GLP2R, CSH1, HTR3E, DEFB116, HLA-DMA, CCR10, TGFBR2, DEFB104B, IL18RAP, S100A7A, PSMD13, CDH1, FAM3C, GCG, ADRB1, SEMA3F, MCHR1, CNTFR, IL22RA1, ANGPTL2, FGFR3, TGFBR3, CD3G, GPR17, ITGAL, CXCL14, IL17RA, CGB5, APLNR, SLC29A3, TNFSF13, CGA, FAS, TEK, DEFB124, HSPA8, HSPA1A, VGF, PPY, IL31, TNFRSF1B, CCL14, SLC22A17, NCK1, UMODL1, BLNK, EPGN, CCL19, GZMB, C5AR1, NEO1, PTGER4, STAT1, PTH, EDN1, IL13RA2, SLC40A1, NRP2, GMFG, PGR, MLNR, CX3CR1, FGFR2, BPIFB2, IL36A, MET, PSMD8, PPP3CB, CACYBP, FSHB, KIR2DL5A, PLXNA4, AKT3, IRF1, HLA-DPA1, RETN, TNFRSF12A, RAET1L, BPHL, CBLC, IL1R1, FGFR1, NR3C2, F2R, TNF, PTPN11, PRLR, APOD, SYTL1, ZYX, DEFB129, SEMA3A, PDYN, ITGAV, DEFB128, GCGR, DEFB119, RARA, LCN2, FAM3B, PSMD4, CCL4, CXCL9, PROK2, HSPA1B, CLEC11A, APOBEC3C, CGB2, IKBKE, PLAAT4, IL27, RAC1, CCL17, IFNGR1, SEMA4A, GIPR, ACKR3, PTPRC, GNLY, GDF5, PSMD11, OBP2A, KIR2DS3, KLRK1, ADCYAP1R1, WNT5A, JAG1, IFITM1, NGFR, IL11, IFNA16, NOD2, IL6R, OXTR, TACR1, PI15, HFE, TAPBPL, BMPR2, ACVR1B, ERAP1, F2RL1, ZC3HAV1L, NR4A3, SPAG11A, IL17B, ITK, IL20RB, PDGFD, NAMPT, FAM3D, PLXNA1, TNFRSF14, VIP, PPIA, CD3E, AKT1, PAK1, PGC, CALCA, DEFB106B, SEMA7A, AZU1, IL22, NFATC4, NFATC2, LYN, TAPBP, KNG1, CXCL2, IL37, FGF16, SCTR, IL20RA, IL22RA2, NRG4, S100P, TRIM5, GDF15, BMP3, CSF3, TANK, HTR3C, CD8B, APOBEC3F, IL17F, ANXA6, RBP1, CRLF3, FGF10, CMTM3, TNFRSF18, HMGB1, ROBO1, CSF1R, DKK1, KIR2DS5, KLRC1, ISG20, ADM2, TNFRSF4, PTGFR, DEFB107B, SECTM1, HNF4G, IL10, ICOS, BMP1, ANGPTL7, PML, GBP2, APOM, ANGPT4, RAET1E, TNFSF15, CD74, CCR4, KLRC2, GHR, LALBA, NR1H2, PLXNA2, NPR3, CD14, EPO, S100A8, IFNA14, CHIT1, VIPR1, IRF9, GDF9, OASL, TPT1, BMP8B, HLA-DRB4, HLA-DQA1, CD1D, S100B, PDF, ACVRL1, TSHR, ROBO2, PLAUR, ISG15, TGFB1, CCR5, IL12A, CCL16, NFYB, RAET1G, TG, ICAM2, IRF5, LCN15, CXCR6, PSME1, IL4R, CALCRL, IL33, PTH2R, TSHB, NR2E3, PDIA2, IL21R, CGB8, EBI3, CXCL1, CXCR5, VTN, CCR9, HRAS, CCL4L2, PDGFRA, HSPA6, NRTN, MAPK8, TAFA4, PDCD1, WFDC2, PTGS2, NCK2, TRIM22, DEFA1, AHNAK, ELN, NR4A1, BMP10, HLA-F, NCOR2, STAB2, MLN, PRTN3, PTH2, TAFA2, TFR2, ISG20L2, TNFRSF9, TMSB15B, PDGFRL, IGF1R, TNFSF11, VAV1, FABP7, IL15, CARD11, IL21, RASGRP1, IFNGR2, NPY, PTHLH, PSMD10, LCN8, AGT, PGLYRP4, TGFA, TPM2, PLXNB1, LEP, LHB, BMPR1A, QRFP, AGTR1, CCL3L1, APOBEC3G, CD247, RORC, BMP15, TNFRSF10A, LEFTY1, MASP1, EIF2AK2, TAFA3, CALCB, IKBKG, MC3R, NR2F1, FGF1, AVPR2, PDK1, PPP3R1, CD1C, BRD8, FGF2, APOBEC3H, FGF6, LTA, TNFSF9, SOCS1, IL36B, CMTM5, PSMD14, INHBA, NRG3, IL38, CRABP1, CD244, FGF20, RLN1, MAP2K1, CD72, GDF7, PPARG, INHBE, CCR3, NPPA, TLR3, SCG2, LIMS1, FGF3, RXFP2, SEMA6D, HLA-B, PDGFA, CMKLR1, IL17C, CTSB, DEFB123, CMA1, IGF2, PIK3R2, CMTM8, MICA, TNFAIP3, IL36RN, EDNRA, HDGF, MPO, SHC2, NRAS, IFNAR1, SLC10A2, A2M, STC1, ORM2, ITGB2, S1PR1, TGFB2, BMP4, DDX17, IL36G, IL12RB2, AKT2, STAT3, ZAP70, DEFB106A, ADAR, CXCL13, OAS1, GPER1, ABCC4, CANX, SEMG2, S100A10, SDC1, NOX4, SAA1, TRIM27, ADIPOQ, C5, CD3D, CYSLTR2, FABP9, PSMD6, CXCL17, AR, BDNF, POMC, SST, HSPA4, SLIT1, INHBC, CXCR4, LCK, RLN2, CD320, DEFB105B, HTN1, FGF5, IFNA13, DEFA3, SOS2, PRKCA, CD1A, IL9R, IL10RA, ESRRG, DLL4, IL10RB, B2M, ESR2, RNASE3, KIR3DL3, INSL3, IL2RB, GNRHR, IL17RC, IFNK, TSLP, GDF1, VAV3, LYZ, GREM2, PGLYRP3, PAEP, SEMA3C, UBXN1, GREM1, TRAF3, RAC2, PTAFR, GKN1, TNFRSF8, ADRB2, AVPR1B, BPIFC, TNFRSF17, KIR2DL4, CCR1, FOS, FABP2, AGTR2, CD86, HSP90AA1, TGFB3, S100G, TLR8, CHP2, TBK1, HLA-DRB3, CXCL8, DAXX, CSHL1, MTNR1B, SEMG1, INSL4, UTS2B, ESRRA, OLR1, PRL, ULBP1, CD70, FGF8, GALR2, COLEC12, TAC1, MANF, IL3RA, EDNRB, IDO1, IL17RD, VIM, TNFSF13B, PSMC3, IL6, PTGER2, MX2, SCGB3A1, FLT1, PTH1R, FLT3, CCL4L1, HLA-E, VCAM1, VEGFA, FPR1, ANGPTL6, SDC3, MUC5AC, NOX3, PF4, CLEC4M, HCST, PIK3R1, APOBEC3A, MPL, LANCL1, NPPC, EGF, BCL3, LTBP1, IFNA6, BIRC5, SHC1, DEFB103B, SOCS3, PGRMC2, SBDS, TNFRSF13C, RNASEL, FGF12, HLA-DPB1, MAPT, SEMA4B, CYBB, RARG, ERAP2, RIGI, RXFP3, FGFR4, CXCL3, MASP2, OPRD1, ENG, FASLG, CHGA, RFXAP, AMBN, CXCL11, XCR1, TNFRSF10D, IFNA2, TNFRSF13B, PROC, CRHR2, NPPB, FGR, CCN1, SEMA6B, OSGIN1, HLA-DOB, GAST, PPP3R2, FGF9, RAC3, LHCGR, PTGDS, SSTR2, CRIM1, DEFB132, GNRH1, TNFSF18, IL31RA, CCR7, CD8A, PRKCB, C8G, SAA2, CAT, LCN6, DEFB113, IL4, HBEGF, PROK1, LECT2, GPR33
